Paper: PMC5123897 (part 4 of 4)
Gene lists read by software from the paper's tables and supplementary files (Rummagene). Names were converted to human gene symbols, whatever the organism studied; row order is not kept.

Column: mmc3.xlsx-Raw_gene_scores-Table_S3_Candidate_genes_prioritized_on_the_basis_of_GWAS_and_PCHi-C_data; mmc3.xlsx-Top-scoring_SNPs_and_fragments-Unnamed_2
Genes (2475): EN1 CNEP1R1 SCARB1 NGLY1 CD247 CDK6 LNPEP PCNA FBLN2 GATA5 CPA2 C9 INPP5E PNMT IL32 RASA1 PPM1N NUDCD2 ZBTB46 S1PR5 PPP2R2A SLC26A3 RTN2 CREB3L2 TAC3 FAF1 PPIP5K2 ZBTB38 HERPUD1 STK36 MANSC1 IRF2BP2 IL6ST CCDC170 B4GALNT1 C16orf86 WWP2 NUAK2 PVALB C6orf62 ADAM9 IRF8 ZNF703 HOXA2 ARMC6 PTPN21 SCO2 UFM1 TMC6 FAM222B H6PD MAP1LC3B2 ITPK1 RIC8A PGS1 CCR6 NR1H3 CDKN1C WWTR1 TRMT11 PSIP1 IQCN GLTPD2 ZFYVE28 GCDH ID4 LUC7L ETS2 PGAP4 KHNYN ST7L ANKH RNH1 LSR BDH2 NEK10 KCNMA1 PRR5 HOXB13 TP53INP1 SLFN5 FAM219B FUT7 MAPK13 CCT5 PMPCA RNF207 SAP18 NSMCE2 DNLZ TNFRSF14 VRK3 GPAT4 HOXA6 ZMYND19 MED7 PDCD1LG2 LSM4 PRM3 FPR1 ST6GALNAC3 CEBPA LPIN2 KIAA2013 ELL2 SPP1 MIB2 RGS14 GRB10 ADAMDEC1 ANXA6 BANF1 SEMA4D ZNF350 ICAM3 SOX6 CCDC57 PLEKHN1 VWF CALHM4 ITK DEFB135 METTL3 FLI1 ERF SLC2A12 ENTREP3 MSH3 CDC42EP2 THAP2 ZNF683 MORN3 PTPN4 PRR7 MRPS11 LMAN2 NCAPH2 NPDC1 TANK STK11 VAV3 CLMB MEGF6 TNFSF15 MRPS6 POGLUT3 KEAP1 PRKCQ DGKD METTL4 RABL6 ASPHD1 CEP250 CYP26A1 CMC1 MTNR1B TAGAP IER2 SNX2 RSPH6A UTS2B TRMO AP4B1 ZFP36L2 USP36 RGL1 DPH1 ZNF581 HCN3 ZNF646 SLC26A1 NOP2 TGM1 POLR2B CD22 CHMP4A PRSS36 WTAP THNSL1 XPO7 LIN7C SKIL DAO HDAC9 RSBN1L DIP2B RMI2 WARS1 ZPBP STAT6 RSPRY1 SERPINH1 KCTD9 RAD51B TINF2 GKN2 CHRNB2 ZDHHC7 MYH6 LNX2 EXOC3L2 TXNDC5 PPAN RFLNA FBXO2 BCKDK CSTF1 FRRS1L NSRP1 SUMO4 ACTR8 OTULINL EIF4A1 ATP6V1G3 PUS7L FGL2 SLC16A7 GDPGP1 IQGAP1 PACSIN3 PTK6 AKTIP RBKS CCDC183 BNIP3L RHOT2 RNF41 BACH2 LRP1 URB2 C19orf38 SH3BP5L SYT8 IL6R DSE IFITM1 PRMT2IP IKZF1 ASB15 MSMB SIGLEC5 SLC26A8 FARS2 ZNF234 NUDCD3 FAM171A2 USP29 FSD1L SLC7A10 KIAA0232 SNX24 PITX1 TMEM141 ZIM2 AUH GAK TSC22D4 GEN1 ATXN2L TBC1D2 ZNF778 IFNGR1 CDHR5 POLK BTBD2 CCNL1 TM2D3 GIPR NYAP1 PXN PDZD2 SMAD3 COX6A2 C11orf58 PRAG1 SLC30A8 CNOT8 CAPZB CORO7 TMEM86B APOLD1 CD5 DPH7 CELSR2 NRSN2 ZNF428 MCM3 MAP2K3 ASPN PHACTR4 MTREX LRRC23 ACD POLR3B TCEANC2 HOXA10 SRPRA SRMS GADD45GIP1 ZNF891 ABCA1 TUFM CRIM1 TTLL6 SPDL1 SSBP3 EXD3 PAN3 RPL23A MMP25 INPP5D SMIM23 RNF224 SCARA3 PHTF1 BORCS8-MEF2B POPDC2 PLOD2 CENPF GARIN3 AJM1 PEX7 CSF2RB PVR KDM8 GPR146 CSAD PIH1D1 JARID2 SUPT7L TNFAIP2 TP53BP2 MTRR GPR160 CCDC102A PEG3 SUGP2 TNP2 TLCD3B YOD1 BPIFA1 PHF13 RBM19 CDH15 C1orf105 NFKB1 MYO9B HOXA13 ZFP69B RPS21 MARK4 ANAPC10 FGF11 RYBP METTL21A INTS11 SUSD3 PTGER4 ELP4 CLK1 TGM5 GABARAPL1 SLC12A3 PRSS53 AGFG1 IPO9 POC5 NRL MPDU1 DNAJB14 EEF1AKMT3 SUN5 TTF2 EIF1AD SMG9 LENG1 IL1R2 PANK4 AHCTF1 S100Z FADS2 AARS2 BCL2 FCRLA LSM14A ZNF345 NOXA1 CTSZ STOM QPRT TBL2 BUD23 ERCC4 HYDIN SLAMF6 UTP25 CHIT1 C6orf120 BTG2 CYTH1 FRS3 RBM22 RO60 RDH14 SPTLC1 USP33 MED13L TMED7-TICAM2 MLF2 GLT1D1 REEP3 ZC3H4 BPIFA3 HOXC6 TOR4A FAR2 EEF1E1 BLOC1S5 MAN2C1 CCND3 NFE2 HPS5 SH2D7 LCN10 AVIL SLC17A7 DCHS1 GRK5 PIGR HNRNPA1 NELFB MDN1 CXCR2 MED13 ZRANB2 UBE2C PACC1 CCND2 MCPH1 ANGPTL1 PSMB4 MTF1 HBS1L IFFO1 SSC5D TIGD3 CHMP3 GATA4 ALKAL2 KIF1A CEND1 VN1R1 SPMIP7 NENF BOD1 IL2RA GNAS POU2F1 GPX2 BBS9 BRD3 SPEF2 ERAP1 PLEKHA1 PLOD1 CPO APP SLC67A1 MLEC ATF6 KLLN TBK1 ARHGAP18 PPIL3 METTL1 PIP4K2A SPSB2 ADI1 PIDD1 ATG12 MAP2K2 CALHM5 RABGGTA EPC1 FPR3 SHBG ABCA2 ARL14EP ADM2 PPIL4 GPA33 RMND1 LSP1 RGS9BP SBF2 JMJD1C GPR65 AAMP RPL41 CBX5 MXD1 STX1A COTL1 SAMD10 DIPK1A GJB2 MVP TRIM59 MFF PRRT2 PEX10 GTF3C1 MRPL4 TBCCD1 IL20RA CGRRF1 S100A7A AIRIM SBNO2 POLR2E DGKA FAXDC2 WASHC5 TAOK1 ASPSCR1 ZNF233 LTB4R PML RPUSD1 ARID5B ARHGAP27 GFM2 ACTR2 FERD3L CTDSP2 CBLL1 ZNF740 STX1B CD55 MYL4 CNOT4 UPK3A TNFSF12-TNFSF13 USP37 ACSL3 KLHDC10 CD19 ARHGAP9 PTPRCAP MAPK8IP2 SDC1 IRF1 BUD13 ARTN NDC80 GNAT2 FNDC3B ITGAX TMEM128 TAGLN PLEKHO1 TSSK4 ZBTB44 SYCE3 TNFAIP3 PLCH2 AGTRAP VPS18 PAFAH1B3 ENTPD2 ZFAND6 CSRNP1 DLX6 UBE2Q1 NUDT16L1 IL33R NUP155 GPR183 ANKRD33B CTSG CCL7 SMARCC2 ZNF283 HOXB3 ACADS ZNF384 TMED10 HHEX MAB21L3 MAMDC4 DLX5 MORN1 STIMATE-MUSTN1 TAPBPL XRCC1 UGT1A8 CCR7 SLC9B1 IRF9 ZNF669 DNAJC30 USP30 PACS2 TM2D2 NDUFB3 SIGLEC8 BSN FFAR2 ZFC3H1 CCNG1 TOP1 SH3YL1 IGFL4 MFHAS1 RRBP1 RNF214 ATF7IP SLC15A4 MRPL33 NLRC5 SDK1 NUDT19 SUGP1 TMCO4 TSC22D1 PTPRJ THTPA RFXAP ARHGAP31 ETNK2 OSR1 PSME2 LITAF KDM1B UBE2J2 AHCYL1 BEST1 DLL4 POLR2A SPN ZCWPW2 KAT8 NOCT NSG2 PLAG1 UBN1 TAF4 STAM RORA BLOC1S4 APOC1 KRI1 PHB2 SERP2 NYNRIN TASOR2 COBLL1 PLEKHG3 PWWP2A DCTD HOXC5 POGZ CEP55 RFLNB DNMBP RBM39 FBXL16 HMX3 ATPSCKMT CXCL16 CARD19 DCXR ARPC2 TBX2 TMEM60 WRAP53 FBXW2 EIF2B4 VAMP4 ATP5PO TENT4B LENG8 IFNAR1 ERMARD TWF1 TP53I13 FABP1 UGT1A3 ASPRV1 BLOC1S3 IFT52 ZMIZ1 PFDN5 IKZF3 CRTAM TBC1D30 TIMP3 CDK4 CEACAM21 UBA5 DNAJC21 ATP2B4 USP42 FYB1 CELF3 GIT1 MDP1 PRDM1 RBL2 SSH1 NEDD8 ERRFI1 CBX3 C1orf54 HIF3A TMEM175 REST MRFAP1L1 PLAA PDCD10 WNT7B LBH DOK3 PPP1R37 STARD3 LEKR1 ZNF585A TMEM203 SLC34A3 GPX4 DOCK6 GMIP ATP6V0A1 DDX41 PRAC1 GDF7 CPNE6 FOSB IDI1 PEMT CD3E CIMAP1B TMEM59 GMNN SLC9A4 RNF103-CHMP3 GALC MTA3 SIDT2 BCL9L PRPF6 RABGGTB SEC16A IFT27 ANAPC2 TLE3 IQGAP2 NEK2 GORASP1 SPART IQUB NDUFB5 MBD6 HOXB5 RPL22 ARFGAP2 MKKS LYRM4 TRAPPC4 ATXN7L3 ELP5 KCNJ12 HOXA5 FGFR4 BABAM2 PIGC SRR RP1L1 GTF2E2 PAFAH1B2 GABARAPL2 DCPS UMAD1 ZDHHC19 PCSK7 UNC119B AMHR2 NT5C1B DUSP28 ADAM19 FNBP4 S1PR2 PLSCR5 OR2W3 MARCHF8 LYPD5 ISG20 TBCK H2AC4 NT5C3A SLC25A35 ANKRD9 CD244 MUSTN1 NR3C2 GPR19 PPHLN1 SRSF4 RBPMS RNF166 CDC42BPG MYO1A ISYNA1 HS2ST1 FBXO24 CD101 CDC37L1 CHSY1 SLAMF1 RBMS2 ESYT1 TMUB2 TCF7 CSRP1 PGBD2 HAUS8 SLC9B2 CEP43 PROSER1 ANKS3 FSD2 ACTRT3 RNF103 MRPL37 PSMC4 FLOT2 MED29 DHRS7B COPS7B PGGHG GAN ITGB8 UGCG SUOX PRDM16 GPR61 DHX29 GLI1 MAN1B1 GDAP2 SPINT1 UBE2S SESN3 TNNI1 FST CPSF1 SLC25A39 SYTL2 DENND3 RHOD HOXB9 OPTC PIM3 H2AZ1 IRF3 CDK2AP2 CEACAM18 ZNF514 ZNF774 TM9SF1 NOSTRIN ANKRD61 DYDC1 SLC5A3 ZNF22 MXD3 DOC2A HAPSTR1 ITGA8 GABBR2 NCK2 ETS1 UNCX HEATR3 MEGF9 TTI2 ARHGAP1 PA2G4 HOXB6 CAPRIN2 DSP CALR SECISBP2 ZNRF1 RPP30 TM6SF2 TLCD1 WASHC4 GLCCI1 LDHA FIMP1 GP2 EFCAB12 PIK3CA CHURC1 OSBPL2 PINX1 BHLHE40 ERGIC2 SOD2 PRXL2A SOST PDC DST ZFHX2 ICAM1 ABCE1 NEURL4 ID1 ARL5B PYGM WNK1 RAB11A TEX19 WRAP73 MADD AP1G2 ZFP36L1 EDN1 PLEKHB2 TRIM45 CARMIL2 PTPN2 FDX2 GIP PUF60 NSUN6 UPK2 SH3PXD2B SLC35B2 PIP4K2B NFIX PRR19 SGO2 THNSL2 ALDH16A1 MFSD6 NAA15 TSSC4 OR14A2 KIAA0513 IFT74 PLEKHF2 ARHGEF25 BCL6 BRSK1 EIF3G GADD45G CACNB2 COX4I1 SWT1 FOXR1 MYH7 SBF1 UBE2U SMCO4 IGF2BP3 TNRC6B RSPO3 YDJC FASTKD3 ZMYND8 AMPD2 ACSS1 PRKCA APOC2 FBXO15 GPS2 GPBAR1 CORO6 MRC2 CDS2 ANO9 NUMB CHD2 ARRDC3 TCP11L2 PTPN12 KATNIP CDO1 NEK9 PARD6A CCDC121 C1QBP ARHGAP45 ATXN1 LIF FURIN CLEC12B SSTR2 IARS1 SMIM1 PPP1R13L CNPY2 PCGF3 IMMP1L CARD6 SAMM50 C7 SAP25 TAF3 PAPPA SLC25A37 P2RY11 DNAJC1 CD37 ABCC4 EFCAB5 ACTL6B SPATA33 NEDD8-MDP1 GIN1 WIPF2 HNRNPA2B1 MTBP MEF2B SELENOF FOXK2 GAB1 SLC12A7 SLC16A6 CST6 SRSF11 TSPAN14 NOL8 PERM1 WDR88 SPMIP8 LIME1 NRXN2 CTU2 FIGN RTP2 ZNF783 COL27A1 LRIG1 SMC4 PGP PFAS NABP1 CMC2 TMEM254 FGFRL1 GOLPH3 ADAM10 HYCC2 TAS1R3 TNNI2 USP7 COMMD9 FCAMR ARAP1 RABEP1 PPA2 SMARCA5 KCNJ16 SEC62 WDR3 HM13 CYB5R5 ZNF580 RNPEPL1 OVCA2 RUNDC3A PUS10 GNS NCOA2 HSD17B12 IRS1 SYNGR1 IPMK IFITM3 STPG3 UCHL5 SERP1 PPP3R2 PPL OR13G1 TPST2 ZNF268 NCOR2 ZNF513 SMC6 TRPM5 ZNF692 ZNF500 PARN CDC42EP3 HNRNPH3 SLC39A5 IGF2BP1 CKS2 ABCB10 SURF4 PLGRKT CEP63 TNFSF12 FAM168B CD58 DEFB134 BORCS8 NHLRC3 USF2 ECE1 CYP24A1 MKRN2 CAMK2D NCF4 SERPINI1 BARD1 IFT80 APOB MAP2K4 ELMO1 SYTL3 R3HDM2 CLDN23 RASA2 RREB1 UTP15 SAMD4A DDIT3 IL19 PLEKHJ1 ATP13A2 NOG POLR3A EIF2B5 RPL13A ALOXE3 STIMATE WDFY4 BTF3 DNAJB11 ICAM5 CD3G NEIL2 HPS4 PADI4 SMCO1 TTC39B CERT1 ITGAD CXXC5 HES7 MYG1 DYNLT1 ZGLP1 TMEM210 RABEP2 PRIM2 SLC25A47 PRXL2B FNDC11 CCDC50 GIGYF1 SOX7 TPM1 INS BRIP1 ZNF524 FES GSTCD PHPT1 CHMP1A AMZ1 INHBE GZMB TMEM201 STRADB ZBTB25 PSMD13 OR2T4 MIGA1 RNF31 UAP1 ZNF32 ZNF790 TNFSF13 CEBPG C7orf33 TNIP1 METTL13 SOCS1 HIKESHI SNX27 MRPL28 SCRN2 CACNG4 AEBP1 CFLAR F2RL1 LAG3 KRTAP5-6 SCAF8 FCGR2A OLFM2 SSNA1 PLEKHA2 CDK11A PYGO2 SENP3 CADM3 HSPBP1 SH2B1 EMC9 LMF2 TMED7 NGRN CLEC9A DFFB RORC RNASET2 SELENOS BYSL GEMIN7 FPR2 NLRP6 CENPQ CHTF18 CHRNB1 CLDN7 C2CD5 BZW1 TIMELESS YTHDF2 CLK2 AP3D1 APBB1 ING3 CHCHD7 BRF1 HNF1A ARSG SPAG16 HIC1 APH1B WDR37 DUSP1 IDUA KLF16 SRRD RNASEH2B TM4SF20 TAB2 HKDC1 DOT1L ATP5F1D NEK7 TMPRSS6 IGF2R TIMP4 SRRM5 ADO SNX20 MAX ACAP3 CEP164 RPRD1B GRB2 MAP2K5 PLCG2 SATB2 VNN2 DOCK8 WDR59 LYPD3 IL20 DEFB136 FAM187B EMG1 ZC3H10 MLST8 PPP3R1 PLEK PSMC3IP RERE MPI TANGO2 ANXA9 ORC2 CREB1 NAT14 GSAP ZNF225 CIMIP2A RBM38 EDEM1 EZH2 TYMP E4F1 FAM174A CYLD PPP6R1 PIEZO1 ERCC6L2 PADI3 STK33 HNRNPM LTB4R2 BCAT1 SEZ6L2 CTU1 MPC1 G3BP1 BMP6 SLC16A3 KRTAP5-5 CHKB FTH1 EHMT1 PTEN ASIC1 KIFBP RAD23A PRM2 CLCF1 CALCB GTF3C2 ASCL2 GMPR2 LTBP1 STAT4 SNAI2 TRMT1L NRBP2 MRPL47 TRAF1 GSK3A PLD2 KIF22 TMEM61 PPM1B ZNF526 SLC25A42 DNAJC12 VAMP1 WDR27 CENPN HAUS6 CCDC171 CDKN1B MLC1 ARIH1 HBP1 PDE6D IL24 PRKAB2 TENT4A RIPK3 CCDC71L GGT6 SEMA7A ATOX1 TCAP DPRX PCNX4 TPI1 FADS3 ROPN1L HOXB8 STUB1 RPP25 LRRC26 ITGB7 CALM1 CXCR5 IKZF5 MRFAP1 ZNF155 DNASE1L2 RARA TIRAP KCTD17 SLC11A2 ACADM HMMR HOXA1 SLC9A2 RGS2 CSK DCAF11 RASGRP2 PLXNB2 APOC4 DCPH1 GBE1 CORO7-PAM16 NDUFC1 CLEC12A SFT2D1 LRCH4 CHD4 PRELP ATXN7L2 CBX8 PGRMC2 DUSP16 AOC1 AGGF1 SOX15 OXSR1 FAM3C FDFT1 IRF7 TPR ZNF296 CD68 TPRG1 DHH ANKRD31 CTRB2 PNKD KIAA0930 FEM1C IRX5 MYC SDR39U1 DRC5 MAD2L1 DNAJC5 BCL6B SP8 PPAN-P2RY11 DAB2 RIOK1 CDIPT MRPL13 RFK GPSM1 RSPH14 CHD8 CCL2 CEBPB KPNB1 MMUT ZMYND15 ANXA11 NOA1 FBL CNTRL TRIM14 VMO1 SST RNF186 HUS1 DDX10 ABCB5 STK39 SLC11A1 UBAC1 MTPN MARCHF9 CHLSN SPC25 AK3 LIX1 GDI2 POLR1D PFKFB3 NEMP2 ERBB3 GP1BA CDC37 PAF1 SNX6 ESPL1 SATB1 NCF2 ZGPAT CLEC16A YY1 SPAG6 NBL1 NOP9 KCNG3 TMEM151B OS9 APOBEC4 RPL37 ATG4D BCAR1 PAGR1 WDR24 FAM167A CD27 SORT1 BCS1L SRP72 TRAPPC6A CLEC7A SLC35G6 WNT16 BPIFB4 POLR1G AGPAT2 F2 PBLD NPR2 S100P INAVA INHBC UTP4 RAB28 CRTC3 AASDH GNPDA1 CBLN3 ZPR1 ANP32E POU2F2 SLC16A13 RAB3GAP2 FABP6 MED24 IGF2 CNFN PLTP MICOS10-NBL1 SLC16A11 CABP1 PPARG EDEM3 RARG ATP23 INSL6 CMA1 MYCBP2 AKAP10 ZNF267 VAPB HOXA3 ADAM12 CCDC88B TMEM120B PRELID3B VIL1 SCNN1A CSNK1G2 EOMES CMTM5 TTI1 RPS6KA4 SPIDR TP53 GRINA C15orf61 RSPH3 TCF7L2 HIF1A H2AC7 CTSB PCSK5 SPIB PITPNM1 PTPRK COPZ1 ITGA4 BATF DYNLT2 CA14 GINS4 NDUFB9 ACRBP CCAR1 BRICD5 HOXC12 SLC2A4RG RAB22A PACSIN2 MMEL1 TOMM40 TAF10 GHDC ARPC5 DDX6 AFF1 RNF208 HINT1 ANKRD13B MAP3K12 RSL24D1 GAPDH ACTL6A CBARP LEF1 CCDC106 CDKN2C FGF18 SKI PPAT ANK1 NUP153 RAC3 MRPL46 MON2 PDE4A CENPP APOE PARL CETP DNASE2 CAMKMT FOXP4 ARVCF SMUG1 IKZF2 PREPL ZNF710 PINLYP ENKUR TMEM18 ARRDC1 PCSK9 GSTP1 TMED9 CD79A SCAMP5 OGDH ARL4C WLS RNF25 ZBTB39 ANKRD13D SLC6A3 CISD1 MYOC OTUD4 SLC18B1 PRDM8 TRIB2 ODC1 STIM2 FRY XPO6 ZZZ3 ZNF576 MFN2 FICD RCL1 XKR6 COPS7A ADRM1 TTYH3 PSME3IP1 DNMT1 GPR162 SOCS5 HOXA9 RHBDD2 CHURC1-FNTB TNFRSF11A NPC1L1 MAEA CABP4 SLC4A1AP RIC1 MYL2 CD274 IL12A OXSM NTSR1 MYB JAK2 RASSF3 SNRNP27 PDE4C OR2T1 IL10 ADCY4 FAF2 SLC51A HDDC2 DAND5 CIDEB GTF2H1 HMX2 GAB2 LMX1B IREB2 SAE1 MAN2A2 HEXIM2 BEND6 FXR2 DCLRE1B RASGRP1 PNO1 ILF3 CHST6 CALHM6 NPFF FAAP24 NELFCD BBS12 CYP27B1 ETHE1 ATG16L2 NFIC CCL20 CD69 CAPN14 ANKRA2 VPS35L ICE1 SLX4IP RPIA HES5 TGS1 CHRNA9 PARP10 NACC1 GATD3 UBAC2 BAZ1B GLRX2 DNAAF5 FLNB G6PC2 SEC61G TMEM196 MYBPC2 ADCY9 SSH2 ILK FOXD2 AGPAT5 PRKAA1 SYMPK BACE1 NXN USP1 TIMM21 INSM1 CD48 IPO8 CTTNBP2NL CH25H RGCC SELENBP1 CPTP HAND1 DEXI CUL1 SLC34A1 HOXA11 RPS6KB2 MSI2 TSEN34 ADRA1B GPR152 CORO2A ACVR2B HOXC13 SYCE2 SLC25A29 SELENOT TRAK2 FOXL1 CDKN2D HTRA4 APOH XIRP1 IL18R1 PPP3CA CASP10 MKX FANCI RPS2 CCNI ZNF575 HOXC4 B4GALNT4 GFAP C5orf47 BORCS5 PTMS TYK2 MPV17L2 PLCD1 VASP WASL C1QTNF6 AKR1D1 GOT1 RFXANK USP49 PLAUR MSH4 CELF6 TATDN1 CD7 TMC8 LPAR1 AHR NACA2 ZEB1 SHISA7 LYN MAP3K1 EHD3 VPS37D ZBTB1 OTP TIGAR CD3D AP3S1 PSMD7 NUFIP2 PXK RPL28 NUCLEOLIN NEMP1 TTC32 RPS3 NGEF NPHP4 FNTB CYS1 SRFBP1 RARRES2 KMT5C ZNF878 MSL2 KLHDC7B PCK2 LSM7 MARCHF2 ENKD1 PCDH9 HTR3C IL22RA2 SPTAN1 CYB561D1 FOXF1 ZHX3 ODR4 USP5 PLEC CASKIN1 ATP2B1 CDC73 PTPRC MED11 PSMD1 GNAI3 UAP1L1 VTA1 CD44 CD40 NRIP1 SLC25A22 FYN PHLDB2 FOS ALS2 TTC34 MCIDAS POFUT2 MYO1H IGF1 WFIKKN2 PLS1 LRCH1 TMC4 HOXC9 NPL TBC1D5 CS FCRLB GLYR1 CLPTM1 ISCU H1-10 MBOAT7 HAS1 INCENP DKKL1 CCDC66 SNX17 RAB3IL1 HEXIM1 EED RAF1 OGFR DPH5 PRICKLE4 NSA2 LAMA5 SAP30L TP73 CCNA1 SECTM1 MYNN ZNF470 OTUD7B HAPLN4 CKAP4 STAG1 TMEM238 SNAPC3 DOC2B RBPJ NEO1 PHF19 ING4 PGAM2 ATP2A1 FAM114A2 ICAM4 TARBP2 ARL5C BLM TRAF7 RGS10 CDK11B DNAAF10 TAF12 CPZ SELENOK CLCN7 WNT7A INTS12 RSL1D1 IL12B GIGYF2 COX7C SPATS1 INS-IGF2 PAX2 LONRF1 FCMR PLCG1 CD6 SOCS3 FBXO44 CAB39 ZBTB4 SLC44A2 DYDC2 PER1 MICOS10 FIGNL1 MRPL51 CHTF8 TRIB1 TSPYL4 ARRB2 TSPAN31 LARP1 TFAM POLR1F MMP23B CXCR6 PYM1 GPN1 SLCO4A1 PSME1 RPS7 MEAK7 TIPARP UBTF GALNT14 GEMIN5 RALGPS2 TPRN TEDDM1 HIVEP1 NKD1 PRMT1 ACOX2 TGFB2 MAPK9 EIF1B STX10 PARP11 RHBDL1 RCSD1 VILL HERC4 BCAM POLM ZBTB49 MINK1 TTC1 NFATC4 HDDC3 CIC IPO4 IFNAR2 MGAT5 PYCARD SIRT1 EPPK1 FBXW5 KBTBD2 CNNM2 DGKQ PADI2 EVX1 CTRB1 CTDSPL STAC3 SPATA7 BPIFB1 GATAD2A MKLN1 TICAM2 CREM SSBP4 OLIG3 PTGFRN ANKMY1 BCL2L12 PRR5L HINT3 KLF1 LIAT1 TTC17 FOXN4 ADAMTS16 HROB HTR7 HS3ST1 NPM2 CDCA2 TMEM161B CLCN6 MTCH2 CDCA8 SNAPC1 RBM26 FMOD PAPOLG FAM234A HELB REC8 RBM17 TEAD2 NKX2-3 UBE4A TGOLN2 NSD1 TBC1D14 HEXD WIPI1 COMMD2 RPS25 PLCXD2 ZNF473 KCNJ13 CCDC174 CTSH ATN1 CGN ANKRD27 APOA5 MED20 DPF2 CMIP BET1L ARMC5 TMEM230 IL25 GPR18 KLHL36 MYL12B SMOX MIIP DAPK2 WDR90 TEAD1 NIF3L1 NAB1 CEBPD ACBD4 ACTR3 PLCL1 TSG101 TUBB1 C17orf107 SF3B1 CASP8 CNOT9 VNN1 GATA3 CSGALNACT1 MECR RLF BRD7 SPRED2 ZNF2 WNT5B CARHSP1 DHFR NINJ2 TAF5L FADS1 CDK12 LBP LDLRAD4 PTDSS2 BCAS1 NFATC1 APH1A STK32B UBASH3B PAM16 TMEM68 EXOC1 MOV10 CRISPLD2 FBH1 PSMD5 TMBIM1 SIRPB1 PTPN22 FOXC2 IL2RB DPT PRKCH EIF2AK3 KCTD11 MAPK1 SH2B3 SF3A2 RER1 RNF4 GLUL BCL2L11 ICMT LTBR TPMT FLT3LG ERAP2 PTGS2 S1PR3 ISOC2 SELENON BRINP1 JPH4 RPA3 TBX3 MGARP USP22 IRGQ SMG6 KIF5A VKORC1 SLC39A13 SIK3 MAFB ENTR1 SLC35G2 CTDSP1 PAICS PCIF1 MUTYH LETMD1 METTL22 ADGRG5 TRNAU1AP CUX2 RPS12 COL9A2 SART1 ZNF134 TNPO2 SS18 TSPAN17 MFAP2 PKM IL36R CHD1 HHIP CKM GSPT1 HNRNPC RYK NCK1 LPIN3 RAVER1 PRSS8 MALT1 HEY2 INTS10 TMEM114 SNRNP48 MAU2 ASB16 SPP2 RAB11B BHLHE23 GTF2A1 TNFSF8 PLCD3 NAPA TMEM134 UBE2D3 SOX4 BAG2 PIP4K2C SAPCD2 SSR3 C1orf174 TMEM245 SMAD7 ZFAND4 SPRY2 FARSA KCNAB2 MTAP SCN3A NCAPD2 ARAP3 SIGLEC14 TOE1 NHLRC1 HOXA4 ZNF10 ZFP90 TRIOBP SCAMP3 ZNF628 TIAL1 C16orf54 DEDD2 TMEM237 ZNF668 TRIM24 KRCC1 DIPK1B PLB1 TUBB4B ADGRB2 OPRD1 MRGBP UBLCP1 PPT1 CUEDC2 TOPBP1 NEK8 CD4 C8G CAVIN1 JMJD8 CIRBP SP7 ZNF583 SLC35E2B ITIH1 QKI ANAPC13 SLC7A8 KCNK3 FAM53B LRP3 DNASE1L3 AKR1A1 HOOK1 MYLIP TMEM160 UNC45B ACADSB TMEM52B PHTF2 AURKA KLF3 TTC21A TUFT1 YIF1B PELP1 FASN GDF5 COLEC10 NDOR1 MTFR2 CDK5R1 SLC45A3 AGAP2 PTPN18 OR2T11 POLD1 PUSL1 PRND KLHL21 ANO1 SAMSN1 ANKRD1 JAK1 PPCDC ITIH4 GUCA1A NFKBIE CARNMT1 ARSA TRAPPC3L NFATC2IP BUB3 PROX1 ZNF142 C15orf40 ST8SIA4 ABHD15 MTHFR CEP104 FGF1 TFIP11 SMCHD1 MARCHF6 TAF8 ZFR HOXB7 RPS24 C4orf36 RPL27A FOXP1 IL20RB PCCB DTHD1 CEP89 COLGALT2 VPS45 MATN1 COL9A3 LPAR5 ACKR5 FMNL1 ANGPT2 LYAR CDCP2 CPED1 CYSRT1 SPACDR THPO PTPN14 POP5 AEN ZNF512B BAZ2A USP38 NLE1 RASSF2 FN1 TET2 SPECC1 SGMS1 DAD1 ACTRT2 GSN C12orf57 EIF2AK1 SLC25A33 TOMM6 DOCK5 FUS AAAS NABP2 PEX13 DUSP12 LYRM7 AMBP PUM2 PRKAR1B MESP1 PSMB6 PTGES3 CAGE1 AP1G1 KCNN4 IRAK4 REL CUL2 MED12L ZNF408 HSD3B7 SCN5A COXFA4L2 PIGK MAZ SUPT16H TBC1D2B CCDC116 APOA1 KCTD18 ZBTB7A CD1C DHRS13 ATP13A1 MFAP3 ACSL1 RNF212 FOXO1 OGFOD3 LYPLAL1 STKLD1 RASGEF1C SNORC HMGA2 DOCK10 L3MBTL3 ZFYVE26 DPP7 GRK2 FOXRED1 CYP20A1 TCTN3 SIRAL2 BCLAF1 ACP1 EMC8 TMEM102 STMP1 HLX FANCC EFHC1 ATP1A1 NAB2 EXOG LCLAT1 ERI1 LPP ERGIC1 ACAP1 VANGL2 AIP DTX3 SLIT3 DCTN2 BRAT1 MIDN CARD9 MRPL22 NECTIN2 CD2AP CISD2 LPAR2 CORO1B CREG1 AQP6 LRRC45 CHRNE ZPBP2 SMPD1 H3C4 EML4 SLC61A1 INTS8 BLK CEACAM19 FIZ1 SIRT3 CXCL12 TAL1 MROH2A NUP50 AZI2 RPL14 DHCR24 KIF12 CDC6 ERAL1 EMILIN2 PSD3 SH3BP4

Column: mmc3.xlsx-IBD_DE_genes-Unnamed_1; mmc3.xlsx-IBD_DE_genes-Unnamed_2
Genes (73): ACSS1 RPS24 IGF2 MFF GALC ATG4D SGMS1 LYRM7 CCDC183 ABCA2 HBP1 CDK4 CD274 ARRB2 ADAM9 BCL2 FBL FCGR2A SCAMP3 PIP4K2C ADAM10 IKZF3 AGAP2 TTC1 BCL6 CD244 GTF2A1 RASGRP1 MARCHF9 SBNO2 ROPN1L MLC1 COX4I1 DPP7 FCMR FCRLA PHPT1 ZBTB49 PTPN2 FYB1 SMAD3 PLGRKT NFIC IPMK DSE CD55 GOT1 ADO CTDSP1 OLFM2 RTP2 GPX4 CNOT9 PIM3 MYC MIDN MRPL4 IKZF1 ETS1 ATF6 MAN2A2 STK32B JARID2 PPAN CHRNE DGKD GATA3 BEST1 CHD1 STK36 SSNA1 TENT4A TFAM
